Paper: PMC11309948
Source: Rummagene, which extracts columns of genes from supplementary tables. Genes are given as human symbols even where the study used another organism, and not in the table's order.

Column: CAS-115-2602-s003.xlsx-Sheet_1-Table_S3_List_of_Genes_Negatively_Correlated_with_HAS2_Expression_in_Clusters_25_30_and_45_p_0_05
Genes (219): ABCC8, ABCG4, ABHD14A, ABLIM2, ACSL6, ACY3, ADAD2, ADAM11, ADAMTS8, ALDOC, AMER2, ANKRD2, ANKRD24, APBB1, ASPDH, ATP1A2, ATP2B2, ATP2B3, BSN, C1QTNF4, C4orf50, CA4, CABP1, CACNA1B, CACNA1I, CACNA1S, CACNA2D3, CALHM1, CAMK2G, CAMK2N2, CAMK4, CASKIN1, CASQ1, CCKBR, CDH20, CDIP1, CEND1, CHGB, CHRM1, CHRNA2, CHRNB2, CIDEA, CKB, CLEC9A, CNTN5, CPLX1, CRH, CTXN3, CUX2, CYP46A1, DBP, DCAF5, DEGS2, DGKK, DHRS9, DISP2, DLGAP2, DMKN, DRD1, EGR4, ENHO, EPHA10, EXTL1, FABP6, FADS6, FAIM2, FBXL16, FEZF2, FIMP1, FN3K, FRMPD2, FRMPD4, GABRB2, GABRD, GABRG1, GAD2, GALNTL6, GDAP1L1, GDF10, GJB6, GJD2, GLRA1, GNAO1, GNG13, GPR26, GPR37L1, GPR6, GPR83, GRIN2C, GRIN3A, GRM1, HCN1, HDAC11, HIPK4, HLF, HOGA1, HPCAL4, HPR, HPSE2, HRH3, HS3ST4, HS6ST3, HTR1A, HTR1E, HTR5A, IGFL4, IPCEF1, ISM1, IZUMO4, KANK3, KCNA1, KCNH3, KCNH5, KCNIP3, KCNJ10, KCNJ11, KCNJ3, KCNK7, KCNN2, KCNS2, KCNV1, KHDRBS2, KREMEN2, KSR2, LASP1NB, LMO3, LRRC38, LSR, LYRM9, MAL2, MAPK8IP2, MC4R, MCF2, MGAT4C, MGAT5B, MMD2, MPP7, MYOM1, NDRG2, NELL1, NRG3, OCM, OMG, PAH, PAQR8, PARD6A, PHYHIPL, PI16, PLCXD3, PLEKHB1, PLIN1, PNMA3, PNMA5, PNOC, PON1, PON3, PPP1R1B, PRKCG, PRLHR, PRMT8, PRSS3, PSD, PSD2, PTPRR, PVALB, RAB26, RAB37, RAB3A, REEP6, RERGL, RNF208, ROGDI, RPRML, RUNDC3A, RXFP1, SCN3B, SERP2, SERTM1, SFTPC, SLC12A5, SLC15A5, SLC22A6, SLC24A4, SLC25A41, SLC25A48, SLC32A1, SLC6A1, SLC6A12, SLC7A10, SLC9A2, SMIM45, SOWAHB, SPDEF, SSTR1, SSTR3, ST6GALNAC1, STAR, STOX1, STX1B, SVOP, SYNPR, SYP, SYT15, SYT2, TEF, TM7SF2, TMEM151B, TMEM38A, TMEM45B, TRHDE, TRPC5, TSPAN7, TUBA8, USHBP1, VIP, VIPR1, VWA2, WFIKKN1, WNT10B
